Paper: PMC7873604
Gene lists read by software from the paper's tables and supplementary files (Rummagene). Names were converted to human gene symbols, whatever the organism studied; row order is not kept.

Column: fonc-10-620352.nxml--ETS_family
Caption: aberrant expression of ETS factors is frequently observed in HCC, which is shown in **Table 1**  The expression of the ETS transcription factors in HCC and their association with clinical-pathological features and patients’ survivalETS1FLI1ELF3PDEFPU.1ELK1ELK4ETV4ETV6GABPαEHF
Genes (10): ELF3 SPDEF ETV4 ELK4 SPI1 FLI1 ETS1 ETV6 ELK1 EHF
